Paper: PMC13529699
Gene lists read by software from the paper's tables and supplementary files (Rummagene). Names were converted to human gene symbols, whatever the organism studied; row order is not kept.

Column: v1.xml-Table_2-Cancer_Type
Genes (10): TSC1, POT1, NF1, TP53, BRCA2, ATM, CHEK2, MECOM, BARD1, WRAP53
